Paper: PMC12851485
Source: Rummagene, which extracts columns of genes from supplementary tables. Genes are given as human symbols even where the study used another organism, and not in the table's order.

Column: ppat.1013171.s003.xlsx-High_Confidence_Reads-Unnamed_23
Genes (308): ABCC1 ABCD2 ABI1 ABTB2 ACTN4 ADAM10 ADK AIP ALMS1 ANKRD28 AP3M1 ARCN1 ARHGAP35 ARHGEF6 ARIH1 ARNT ASH1L ASPSCR1 ASXL2 ATF7IP ATG2B ATP5MC2 ATP9A ATXN1 BRWD1 CALR CAPN7 CAPRIN1 CARD8 CBL CC2D1A CCDC18 CCM2 CD58 CDK14 CDK6 CELF2 CENPE CEP120 CEP95 CHD2 CHEK1 CHEK2 CHORDC1 CIT CLEC2D CLIP1 CNOT4 COPS2 COX10 COX5A CPSF7 CROT CSNK1G3 CTCF CWC27 CYB5B CYTH1 DAP3 DCAF1 DCAF17 DDI2 DDX6 DGKH DIAPH3 DIP2A DIP2B DNMT1 DOT1L DR1 DTL DYNC1I2 DYRK1A DYRK4 EHD1 EHMT2 ELK4 EMP3 EP300 EPS15 ERN1 ETV6 EXOG F2R FAM177A1 FAM186A FAM193A FAM199X FANCA FBXO8 FCHSD2 FLNA FMNL1 FNBP1 FNDC3B FYB1 FYN GATAD2B GBA1 GDI2 GEMIN2 GID8 GIMAP6 GLCCI1 GNB1 GOLPH3 GPATCH8 GPN1 GRAMD1B GRAP2 GRB2 GTF2F1 HCN2 HDLBP HERC1 HEXD HIVEP2 HLA-DQA1 HNRNPLL HOMEZ IKZF3 IL17RE IL18RAP ILF3 IPO8 IQGAP1 ITGB1 ITGB5 ITK KANSL3 KAT7 KATNIP KBTBD2 KDM2A KIF14 KIF5B KMT2E KNL1 KNTC1 LCMT1 LILRB1 LMBRD2 MACF1 MAP3K8 MAPK1 MAPK10 MARCHF3 MARK2 MARK3 MAST3 MBTD1 MDC1 MED15 MGRN1 MIB1 MICAL2 MIER1 MIS18BP1 MLH3 MPDU1 MPZL1 MRTFA MTF2 MYO1E MYO9B NCAPG NCAPG2 NCOA6 NDC80 NLRC5 NSMCE1 NT5C2 NUMA1 PACS1 PAPSS1 PCCA PCNT PDHX PDS5A PELI1 PI4KA PIBF1 PKHD1 PLAAT3 PNISR POLB POLR2A PPIA PPIP5K1 PPM1D PPP1R16A PPP6R2 PPP6R3 PRDM2 PREX1 PRR11 PTPN2 PTPRA PUM1 PURA RAB11FIP3 RAB14 RAB27A RAB3GAP1 RABGAP1L RAD23B RALY RAP1A RASGRP1 RBL2 RBMS3 RC3H2 RFC1 RFX2 RLF RNASEH2B RNF138 RNF19A RNF214 RPAP2 RTTN SAE1 SAP30BP SARDH SASS6 SEC14L1 SECISBP2 SEMA4D SEPTIN9 SETD2 SETX SFXN1 SFXN2 SIK3 SKA2 SLA2 SLAMF1 SLC25A25 SLC25A26 SLC38A1 SLC7A13 SLFN11 SMARCC1 SNX11 SNX13 SNX27 SNX6 SOCS4 SP140 SPATA7 SPEF2 SPPL3 SPTAN1 SSH2 ST13 ST6GAL1 STAT3 STAT4 STAU1 STAU2 STK4 STXBP3 SUFU SUGCT SUSD6 TAB2 TAF1B TANGO6 TAOK1 TBC1D10A TBC1D15 TBL1XR1 TBL3 TCF20 TECPR2 THOC2 TMEM123 TMEM200A TNRC6B TRAF1 TRAF3 TTC3 TTC31 TXNL4A UBE2G1 UBE2Q2 UBR1 UBR4 USP3 USP34 UVRAG VMP1 VPS13B VPS13C WDR82 YBX1 YWHAB ZFAND3 ZFAND6 ZNF200 ZNF234 ZNF275 ZNF431 ZNF432 ZNF699 ZNF714 ZNF718 ZNRF2
